Paper: PMC13677436
Gene lists read by software from the paper's tables and supplementary files (Rummagene). Names were converted to human gene symbols, whatever the organism studied; row order is not kept.

Column: v1.xml-Table_1-Symbol
Genes (21): CASP3 BAX SOD2 TJP1 IL6 ROM1 BEST1 DDIT3 CCL2 NRL E2F1 CRX RPE65 RLBP1 BCL2L13 CASP7 GNGT1 BCL2L1 CASP9 HMBS HSPA5
